Paper: PMC11554707
Source: Rummagene, which extracts columns of genes from supplementary tables. Genes are given as human symbols even where the study used another organism, and not in the table's order.

Column: 12015_2024_Article_10788.nxml-Table_1-Signal
Genes (5): DBI, IGF2, PTN, VEGFA, MCFD2
